Paper: PMC12721892
Source: Rummagene, which extracts columns of genes from supplementary tables. Genes are given as human symbols even where the study used another organism, and not in the table's order.

Column: jci-136-194631-s055.xlsx-Fig_S1B_D-CXCL9
Genes (5): KRT3 KRT5 KRT1 KRT4 KRT7
